Gene lists read by software from the paper's tables and supplementary files (Rummagene). Names were converted to human gene symbols, whatever the organism studied; row order is not kept.

Genes (10): ANXA7 CLIC1 GAPDH GSN MMP12 MMP13 MMP2 MMP9 PSME2 SERPINB5
Column: ott-11-8073.nxml--Gene
Caption: Trizol reagent (Takara, Kusatsu, Japan). The primers used in this study were shown in **Table 2**  Quantitative real-time PCR primers used in this studyCLIC1GAPDHPA28BMMP2MMP9ANXA7GSNMMP12MMP13SERPINB5

Paper: PMC6239106
